Paper: PMC11470675
Source: Rummagene, which extracts columns of genes from supplementary tables. Genes are given as human symbols even where the study used another organism, and not in the table's order.

Column: 12920_2024_Article_2013.nxml-Table_4-GeneName; 12920_2024_2013_MOESM2_ESM.xlsx-lncRNAs-gene_name
Genes (7): SLC11A1, KLHL6, CEP78, GABARAPL1, COLEC11, EFCAB11, GOLGA8B

Column: 12920_2024_2013_MOESM1_ESM.xlsx-up_RIF_vs_Control-Unnamed_17
Genes (286): HIVEP2, NPEPL1, JAZF1, DERL3, ARL17A, SYCE1, TENM3, SUGP1, TRAP1, PRSS16, COL16A1, ACP5, GP2, PTPRN2, GOLGA6L9, TBC1D3H, TGFB1I1, ARHGEF35, SLC22A14, SACK1C, PKP4, NARF, BRSK2, NTPCR, MCEE, SCN1B, C1RL, MICALL2, SLC11A1, CFP, SCN8A, PLEKHB2, GABARAPL1, TBC1D3, VLDLR, BORCS8-MEF2B, TSPAN5, OR2A42, ZNF512B, MYO3B, GSTM3, ZNF414, CCNO, NIM1K, COLEC11, E4F1, CAMK4, RAB4A, EEF2KMT, CARS2, APOBEC3A, MARK4, NPIPA7, SYCP2L, KLHL6, CR1, SGSM3, IRF7, WASHC1, EIF2B5, LGALS9C, CCL3L1, GOLGA6L10, SLC29A2, ZC3H18, MYH14, TEDC1, ZNF765, CYFIP2, TTC6, SLC44A3, INPP5K, DGKD, FTCD, MTUS2, SNIP1, ZNF486, PAFAH1B1, NR3C1, ATP6V1C2, STXBP2, PLA2G4D, CRLF1, TBC1D3G, BROX, STAT5A, DDX18, IL32, ODF2, SSBP4, SLC35F1, STAT5B, CC2D2B, COL27A1, PPARG, CFAP74, TMEM164, AP3B2, PFKP, OBSCN, BCAN, POLR2F, ZMIZ1, DPEP2, REC8, CC2D2A, MRPS22, PSIP1, KMT5C, CD101, FGFRL1, RAB40B, LSM7, ATAD5, SPTBN5, ZNF286A, AVPR1B, HIBCH, SIRT2, RANBP17, RGS3, BAIAP2L1, NHSL1, AOC1, BCAS4, UNC5B, ZNF627, MAFK, CPEB1, SPRN, LRRC32, PCSK6, SCN1A, TMEM132A, MXD1, PTPRE, SSBP2, KDM4C, SLC9A5, ACSF3, HMSD, RNF32, CEMP1, CPLX1, DNASE1, SPON2, PGM5, STRN4, CFAP45, POU5F1B, NPLOC4, SMARCB1, NBPF10, SOX10, MAPK15, GCM2, KCNG1, EGFR, MSTN, ABCA3, NBPF11, EML2, COL19A1, NEBL, AIDA, RPL27, GIPC1, TBC1D26, CRACR2B, CCL3L3, AMDHD2, CTAGE8, TMEM87A, BICDL2, DGUOK, PGAP6, RASA4B, MFAP5, NOXO1, SYT7, DVL3, IGHMBP2, PDE4DIP, EIF3G, ZDHHC20, PPP2R2C, GRM3, LMBR1, NBPF20, PDXDC1, UBA52, AS3MT, RGS12, SYCE1L, ARHGEF25, RCL1, KLHDC4, MARCHF10, MRTFA, IL40, DACT3, APOL3, SMIM22, APBA1, NAAA, KRTAP5-2, MYL6B, CFAP46, RASA4, CCDC85C, MTPAP, IGDCC4, URB1, CTAGE4, HTR1E, ZNF628, PLEKHM1, THOC3, BMP8A, TBC1D3F, PDLIM7, KCNIP1, GSN, TRANK1, ANKRD18A, SOX8, ZNF525, RNF212, NBPF8, NBPF9, HPRT1, CYP27B1, FES, NPHP1, TRPC4AP, GLYCTK, FOXA1, CIRBP, HSF5, ROGDI, PARD6G, MACROD2, PTGS2, KRTAP5-1, OR2A7, VPS37C, PSD, SLC16A3, CES3, NKAIN4, DNAH1, CRYGN, PROSER2, PRR29, BORCS8, MYH7B, DBNL, DUS2, MICAL1, GSDME, CSRNP2, NUBP1, ZFPM1, TMEM184A, ZNF793, SLC15A3, HBS1L, RNPS1, RRP7A, TSC2, PRKN, ACVR2B, ZNF491, TRAF2, ADCY10, PRKCSH, REX1BD, KAT6B, GDI1, EYS, CAPN15, STX16, CATSPERQ, C1QTNF12, TP73, PCBP3

Column: 12920_2024_2013_MOESM1_ESM.xlsx-down_RIF_vs_Control-Unnamed_17
Genes (88): PSTPIP1, CREM, RUVBL1, B4GALT6, GNG4, TEX14, USP6NL, ZAP70, SUPT3H, CAPN13, MLF2, LRP12, TAFA1, NEIL1, CAPN8, TP53TG3, IFT43, COL26A1, DNPEP, FAAH, KCNQ5, ROBO2, PRODH, CLDN10, DGCR6, BAGE5, TP53BP2, STK10, TMPO, LTO1, NOP14, GOLGA8B, IFT172, CEP78, CTSW, STAU2, SIGLEC10, ANKRD55, IFI27L1, NEGR1, GZMH, IGFBP3, MZB1, RASL10A, DHRSX, HEBP1, KCTD1, ZNF667, TMBIM4, KREMEN1, KRTCAP3, GLIS3, PARD3, TP53TG3B, BAGE4, PTMS, TMPRSS11F, CLTCL1, SLC35F4, DOLPP1, SMC6, NRL, GZMB, BAGE3, PECR, RUNX2, GOLGA8A, RAPGEF3, TP53TG3C, ASIP, MAP3K2, CDCP1, RPRM, EFCAB11, ZCWPW1, CXCL14, ENDOU, BAGE, PHEX, PDXDC1, VWA8, NCR1, HECW2, CCND1, AURKB, LLPH, PCK2, TMEM169

Column: 12920_2024_2013_MOESM2_ESM.xlsx-mRNAs-gene_name
Genes (213): DGCR8, DST, GNG13, GABRA4, USP27X, BICDL2, PCBP2, FAM107A, RFPL4B, TRIAP1, NAA50, RAB6C, SLC38A9, MEX3B, NSMCE4A, AFF3, ADGRL1, EXOC5, EIF4A2, FBXW7, SHOX, UBFD1, ZNF554, SACK1F, HIKESHI, FNIP1, GLP2R, FGF9, MAGEA12, XIRP1, YPEL4, TEFM, CPLX2, VWC2L, ZNF101, SCG3, KPNA5, PARVG, ZNF780A, ZNF337, THAP10, CBX2, CMTM5, HLA-F, ZNF846, ATPSCKMT, IL36R, CALCOCO1, INTS8, GIPC3, KLHL23, CDC26, ZNF460, TRPT1, OR14J1, THEM5, SIX5, TFRC, BAHD1, DCAF6, CSNK2A2, TFDP3, ZNF233, RSPH6A, ZIK1, LRRC4C, STC1, LHPP, BTG2, SOFU1, PLA2G5, ZNF616, SLC25A20, PLEKHG7, LIF, EXOC7, FCMR, EPHA2, IGFL4, TRABD2B, TMEM170B, ATG3, SNX8, CLEC1B, TPSB2, PHGR1, LAMTOR2, SHROOM3, ZC3H6, PCSK1N, GALNTL6, KIDINS220, FGFBP2, CCDC180, PLAAT3, KRTAP4-6, SLC25A41, SMKR1, CCDC169, OR11L1, MUC19, ATP6V1G3, KLF16, PSPH, CACNG7, ZNF589, ZYG11A, CAAP1, PLEKHF2, CLDN11, CACNG8, DOHH, ARF4, C2CD2, WIZ, OXER1, CYP3A5, REL, CDC42BPA, NDUFB8, SPRED3, PLEKHN1, OST4, THEM6, AGO3, ZBTB8A, HEYL, TPSAB1, ZNF30, KIAA1614, OR52N2, EMILIN3, RBM41, LTBP4, SKIC8, ROM1, BLID, TRAF1, PPCS, HAUS1, ZNF772, ZNF544, CBX3, RELB, FAM86B2, SCX, APOL1, SLC26A3, FZD3, PRX, SLC66A2, ADGRG5, MYADM, FOXI2, TSPAN11, LIN28B, VSTM1, OTOR, CD69, MRPL43, NAA20, BBC3, TM4SF1, DOCK11, ARL15, SNRPB, ANAPC4, NFIB, UBE2V2, ZNF578, OR4N2, PEA15, SLC22A12, PPP1R27, HNRNPA1L2, DRAXIN, GALT, SLC38A5, B3GALT2, SCN4B, HNRNPA1, H3C7, PRR32, TMEM218, RNASE6, C12orf57, CYCS, CIAO2A, RUFY4, ZNF256, SSR2, TMEM178B, PLBD2, ERCC5, GOLM2, RAD51C, PLEKHG4B, MICAL3, MEF2C, TRIM73, ZNF780B, PDCD1, CERS1, CASP5, TEPSIN, RPL15, PAWR, TOR2A, MEIS3, VSTM5, S100A12, ORC6, PDCD4

Column: 12920_2024_2013_MOESM3_ESM.xlsx-up_RIF_vs_Control-Unnamed_17
Genes (10): GOLGA6L10, STXBP2, GOLGA6L9, LSM7, SLC22A14, TGFB1I1, MICAL1, MRTFA, HTR1E, VPS37C

Column: 12920_2024_2013_MOESM3_ESM.xlsx-up_RIF_vs_Control-Unnamed_47
Genes (9): MRTFA, VPS37C, HTR1E, MICAL1, STXBP2, LSM7, SLC22A14, GOLGA6L9, TGFB1I1
